Gene lists read by software from the paper's tables and supplementary files (Rummagene). Names were converted to human gene symbols, whatever the organism studied; row order is not kept.

Genes (16): AKT3, AMER1, CBL, GABRA6, GATA3, NAV3, NBN, NF1, PTEN, PTPN2, RAD51, RB1, SDHD, SF3B1, TP53, YAP1
Column: 13000_2025_Article_1650.nxml-Table_2-Case

Genes (7): KDR, KRAS, MAP2K4, PKHD1, RB1, TERT, TP53
Column: 13000_2025_Article_1650.nxml-Table_4-Case

Paper: PMC12121189
